Paper: PMC5648706
Gene lists read by software from the paper's tables and supplementary files (Rummagene). Names were converted to human gene symbols, whatever the organism studied; row order is not kept.

Column: zjm2686.nxml--Gene
Caption: gene-specific primers, and 5 μl of RNA (10 ng/μl; absolute amount, 50 ng). See **Table 5**  Investigated genes and primers used for qRT-PCRHPRT1DEFA1DEFB4ALTFBPIIL1BIFNGCRPTLR1TLR2TLR4TLR6TLR10
Genes (12): TLR10, DEFA1, LTF, IL1B, IFNG, TLR1, CRP, TLR6, TLR2, TLR4, BPI, DEFB4A

Column: zjm2686.nxml--Gene_symbol
Caption: gene-specific primers, and 5 μl of RNA (10 ng/μl; absolute amount, 50 ng). See **Table 5**  Investigated genes and primers used for qRT-PCRHPRT1DEFA1DEFB4ALTFBPIIL1BIFNGCRPTLR1TLR2TLR4TLR6TLR10
Genes (13): TLR10, LTF, CRP, TLR4, DEFB4A, HPRT1, DEFA1, IL1B, TLR2, BPI, IFNG, TLR6, TLR1
